Gene lists read by software from the paper's tables and supplementary files (Rummagene). Names were converted to human gene symbols, whatever the organism studied; row order is not kept.

Genes (31): ABL1, ABL2, ACVR1, ACVR1B, ACVR2A, ACVR2B, ACVRL1, AKT1, AKT2, AKT3, ALK, AXL, BLK, BMPR1A, BMPR1B, BMX, BRAF, BRSK1, BRSK2, BTK, BUB1B, CAMK1D, CAMK2A, CAMK2B, CAMK2D, CAMK2G, CAMK4, MAP3K5, NUAK1, PTK6, TNK2
Column: MD-OLF-D6MD00572A-s001.pdf-0-Unnamed_1; MD-017-D6MD00572A-s001.pdf-0-Unnamed_1

Genes (36): CLK1, CLK2, CLK3, CLK4, CSF1R, CSK, DAPK1, DAPK2, DAPK3, DCLK2, DDR2, DMPK, DYRK1A, DYRK1B, DYRK2, DYRK3, DYRK4, EEF2K, EGFR, EIF2AK2, EIF2AK3, EPHA1, EPHA2, EPHA3, EPHA4, EPHA5, EPHA6, EPHA7, EPHA8, EPHB1, EPHB2, EPHB3, EPHB4, ERBB2, ERBB4, PRKDC
Column: MD-OLF-D6MD00572A-s001.pdf-9-Unnamed_1; MD-017-D6MD00572A-s001.pdf-9-Unnamed_1

Genes (35): EIF2AK1, FER, FES, FGFR1, FGFR2, FGFR3, FGFR4, FGR, FLT3, FRK, FYN, GRK2, GRK3, GRK4, GRK5, GRK6, GRK7, HASPIN, HCK, HIPK1, HIPK2, HIPK3, HIPK4, IGF1R, INSR, INSRR, IRAK1, IRAK4, ITK, JAK1, JAK2, MAPK1, MAPK15, MAPK7, PTK2
Column: MD-OLF-D6MD00572A-s001.pdf-11-Unnamed_1; MD-017-D6MD00572A-s001.pdf-11-Unnamed_1

Genes (37): KIT, LCK, LIMK1, LIMK2, LRRK2, LTK, LYN, MAP2K1, MAP2K2, MAP2K4, MAP2K5, MAP2K7, MAP3K1, MAP3K10, MAP3K11, MAP3K2, MAP3K3, MAP3K9, MAP4K2, MAP4K4, MAP4K5, MAPK10, MAPK8, MAPK9, MAPKAPK2, MAPKAPK3, MAPKAPK5, MARK1, MARK2, MARK3, MARK4, MASTL, MATK, MELK, MERTK, MET, MINK1
Column: MD-OLF-D6MD00572A-s001.pdf-13-Unnamed_1; MD-017-D6MD00572A-s001.pdf-13-Unnamed_1

Genes (33): MAP3K21, MAPK13, MKNK2, MST1, MTOR, MUSK, MYLK, MYLK2, MYLK3, NEK1, NEK11, NEK2, NEK3, NEK4, NEK6, NEK7, NEK9, NLK, PAK1, PAK2, PAK3, PAK4, PAK5, PAK6, PASK, PBK, PDK1, PHKG1, PHKG2, STK24, STK26, STK3, STK38L
Column: MD-OLF-D6MD00572A-s001.pdf-15-Unnamed_1; MD-017-D6MD00572A-s001.pdf-15-Unnamed_1

Genes (26): DSTYK, MST1R, PIM2, PIM3, PKN2, PKN3, PLK1, PLK3, PRKCA, PRKCG, PRKD2, PRKG1, PRKG2, PRKX, PTK2B, RET, RIPK2, RIPK4, ROCK1, ROCK2, ROS1, RPS6KA1, RPS6KA2, RPS6KA3, RPS6KA4, RPS6KA5
Column: MD-OLF-D6MD00572A-s001.pdf-17-Unnamed_1

Genes (40): NTRK1, NTRK2, NTRK3, NUAK2, PLK2, PLK4, RPS6KB1, RPS6KB2, SGK1, SGK2, SGK3, SIK1, SIK2, SIK3, SLK, SRC, SRMS, SRPK1, SRPK2, SRPK3, STK16, STK17A, STK25, STK33, STK39, SYK, TAOK2, TAOK3, TBK1, TEC, TEK, TGFBR1, TGFBR2, TLK1, TLK2, TNK1, TSSK1B, TSSK2, TTBK1, TTBK2
Column: MD-OLF-D6MD00572A-s001.pdf-19-Unnamed_1; MD-017-D6MD00572A-s001.pdf-19-Unnamed_1

Genes (26): FLT1, FLT4, KDR, MAP3K20, PI4K2A, PI4K2B, PI4KB, PIK3C2A, PIK3C2B, PIK3C2G, PIK3C3, PIK3CG, PIP5K1A, PIP5K1B, PIP5K1C, TXK, TYK2, TYRO3, ULK2, VRK1, VRK2, WEE1, WNK1, WNK2, WNK3, ZAP70
Column: MD-OLF-D6MD00572A-s001.pdf-21-Unnamed_3; MD-017-D6MD00572A-s001.pdf-21-Unnamed_3

Genes (32): DSTYK, MST1R, PIM2, PIM3, PKN2, PKN3, PLK1, PLK3, PRKCA, PRKCD, PRKCE, PRKCG, PRKCH, PRKCI, PRKCQ, PRKCZ, PRKD2, PRKG1, PRKG2, PRKX, PTK2B, RET, RIPK2, RIPK4, ROCK1, ROCK2, ROS1, RPS6KA1, RPS6KA2, RPS6KA3, RPS6KA4, RPS6KA5
Column: MD-017-D6MD00572A-s001.pdf-17-Unnamed_1

Paper: PMC13632633
